Paper: PMC13626081
Gene lists read by software from the paper's tables and supplementary files (Rummagene). Names were converted to human gene symbols, whatever the organism studied; row order is not kept.

Column: sciadv.aeg6567_sm.pdf-7-ADRB3
Genes (35): CXCR2, CRHR1, CHRM5, CCR6, CHRM4, CCKAR, BDKRB2, CCR3, CHRM3, CCRL2, APLNR, CNR2, CCR10, AVPR1B, CCR2, CHRM1, CALCRL, CNR1, C5AR2, AVPR2, CCR4, CRHR2, CMKLR1, CALCR, AGTR1, CHRM2, BDKRB1, AVPR1A, AGTR2, CXCR1, C5AR1, CCR5, C3AR1, CX3CR1, CCKBR

Column: sciadv.aeg6567_sm.pdf-7-CXCR3
Genes (35): GABBR1, GPR173, GPR156, DRD3, DRD1, GPR37, GLP1R, GPR25, GPR18, CXCR4, GPR27, GPR19, FPR2, GPR12, FFAR2, GPR171, FPR3, GPR20, GPR174, ACKR5, CYSLTR1, DRD2, FPR1, GPR183, GPR31, GPBAR1, GNRHR, GPR32, GPR21, GHSR, GPR146, GPR148, CXCR5, GPR34, DRD4

Column: sciadv.aeg6567_sm.pdf-7-GPR4
Genes (35): HTR6, HTR2C, HCAR2, GPR6, GPRC5A, GPR62, HCRTR1, LTB4R, HCAR1, LPAR4, GRM6, LPAR2, HCRTR2, GPR45, HTR1B, GPRC5C, GPRC5B, HTR2A, GPR84, HRH2, GRM5, HCAR3, KISS1R, HTR1E, GRPR, GRM7, HTR5A, GRM4, GPR55, HRH4, GPR63, HTR1A, HTR1F, LPAR1, GRM2

Column: sciadv.aeg6567_sm.pdf-7-LTB4R2
Genes (29): MTNR1B, SSTR4, PTGFR, PTGDR, NMUR2, MC2R, UTS2R, MRGPRF, P2RY11, NPSR1, SSTR3, MRGPRX4, OPRM1, TACR1, MAS1, NPY4R, PROKR1, MRGPRG, MRGPRD, VIPR2, PTGER1, MRGPRX1, S1PR4, MLNR, MCHR1, SSTR1, NTSR1, MRGPRX3, SUCNR1
